Gene lists read by software from the paper's tables and supplementary files (Rummagene). Names were converted to human gene symbols, whatever the organism studied; row order is not kept.

Genes (7): RIBC1 PHACTR1 ASB14 SPDYE5 RGS5 KIF2C LYZL1
Column: 13075_2023_3259_MOESM2_ESM.pdf-0-FTH1P18

Genes (8): CST6 SMPDL3B RNF43 TEX11 KIR2DL3 PRLH ANLN GLIPR1L1
Column: 13075_2023_3259_MOESM2_ESM.pdf-0-NTS

Genes (8): ALDH8A1 TSPAN1 GSTA2 GDA SSTR1 KRTAP6-2 PDZK1 SUN5
Column: 13075_2023_3259_MOESM2_ESM.pdf-0-SCGB1D2

Genes (8): BSX KIR2DL1 TRAM1L1 NCF2 BAIAP2L2 TMEM217 CDC45 TNFRSF8
Column: 13075_2023_3259_MOESM2_ESM.pdf-0-CXCL6

Genes (8): RAD54L OLFML3 GPX6 KCNJ14 AP5B1 CATSPER4 CSF2RB BASP1
Column: 13075_2023_3259_MOESM2_ESM.pdf-0-PTH1R

Genes (8): SPACA3 ROR1 RHD CRYGC PNMA6A KCND3 KANK4 PTN
Column: 13075_2023_3259_MOESM2_ESM.pdf-0-KRT27

Genes (8): TRIO GMPR SULT2B1 MEIS3 APOL4 HMMR DNMT3L ZNF667
Column: 13075_2023_3259_MOESM2_ESM.pdf-0-C20ORF78

Genes (8): ZNF805 BPIFB3 ODAM GRXCR2 SDK1 SLCO4C1 PFN3 VWA7
Column: 13075_2023_3259_MOESM2_ESM.pdf-0-NPR3

Genes (12): NEUROD1 FNDC4 DLC1 KCNJ5 FST GPR176 STC2 LAMP5 CHRNG ZDHHC15 CDH5 TACR3
Column: 13075_2023_3259_MOESM2_ESM.pdf-1-PABPC5

Genes (11): H1-7 GSTT2 MTMR11 GPR179 TRPC5 RBM46 KCNE3 TCF21 FCGR1A SEMA5B MIOX
Column: 13075_2023_3259_MOESM2_ESM.pdf-1-SYT6

Genes (11): PNMT ACTA1 CCKBR OR7G2 NOTCH3 FAM107A CLCN4 NANOS3 P2RY1 CELF4 JAK2
Column: 13075_2023_3259_MOESM2_ESM.pdf-1-ZNF492

Genes (11): HOXB5 CTRL FLT1 CAMK2B SHISA9 CD300LG GJC1 LTBP2 APCS APC2 PPP1R14C
Column: 13075_2023_3259_MOESM2_ESM.pdf-1-RND3

Genes (11): AP3B2 CSF2RA PODN IRX2 HORMAD1 CACNA2D2 CADM2 ABHD12B NOXRED1 PLCD4 UNC5C
Column: 13075_2023_3259_MOESM2_ESM.pdf-1-LYG1

Genes (11): RFX4 PPFIA4 RAVER2 FAM229A MEOX2 ACKR3 TRPV6 TMEM47 MAGEA2 OVOL2 TCL1B
Column: 13075_2023_3259_MOESM2_ESM.pdf-1-PCDHGA1

Genes (12): ASGR1 HOXD1 VCAN EVC2 PSD2 OR10AD1 KCTD1 GPX2 NRCAM STMND1 RIPK4 S100A3
Column: 13075_2023_3259_MOESM2_ESM.pdf-1-SMAD9

Genes (11): FBN3 CARD9 GYPA CDK18 GARIN4 SLC9A4 OR6K2 OR7D2 ACTL9 LCE5A FUT6
Column: 13075_2023_3259_MOESM2_ESM.pdf-1-SPRED3

Paper: PMC10801937
